Paper: PMC2396169
Source: Rummagene, which extracts columns of genes from supplementary tables. Genes are given as human symbols even where the study used another organism, and not in the table's order.

Column: 1471-2148-8-129.nxml--Human_GPCRs
Caption: monogenic GPCR disease genes known to date, Ciona has orthologs of 6 receptors [Table **3**]  Ciona genes related to Human GPCR associated diseasesCaSRGNRHRAVPR2LHCGRPTHR1SMOHADRB2
Genes (6): ADRB2, AVPR2, GNRHR, LHCGR, PTH1R, SMO

Column: 1471-2148-8-129-S2.xls-Sheet1-Unnamed_4
Caption: identified in Ciona GPCRs through our comparative genomic studies is provided [Additional data file **2**]  Additional file 2Ciona GPCRs with homologs in Humans and other genomes (Sheet 1) and EST-HITS of Ciona GPCRs sorted by developmental stage/tissue (Sheet 2)  Click here for file
Genes (68): ADGRA3, ADGRD1, ADGRD2, ADGRE1, ADGRG1, ADGRG6, ADGRG7, ADGRL3, ADORA2A, ADORA2B, ADRA1B, ADRB2, AVPR1A, CALCR, CASR, CCKAR, CCR1, CCR4, CELSR1, CHRM1, CHRM5, CNR1, CNR2, CRHR2, FPR2, FZD10, FZD3, GABBR1, GALR1, GLP1R, GLP2R, GNRHR, GPR107, GPR157, GPR50, GPR84, GRM1, GRM4, HCRTR2, HRH2, HTR1A, HTR1B, HTR2C, HTR7, LGR4, LGR5, LHCGR, LPAR3, MC2R, MC4R, MC5R, MTNR1A, OPN3, OPRM1, PRLHR, PTGER4, PTH1R, RRH, RXFP1, RXFP2, RXFP3, S1PR3, S1PR4, SMO, SSTR2, SSTR3, SSTR5, TACR3
